Source: Rummagene, which extracts columns of genes from supplementary tables. Genes are given as human symbols even where the study used another organism, and not in the table's order.

Genes (41): FGFR3, NOS3, FOXO4, IL20RA, PRDM1, POLE2, INHBB, KITLG, MAP3K8, HDAC4, TGFB2, SHC4, ITGA2, PLCG2, MAP3K5, CCNB1, BIRC3, AFDN, COL1A1, IL1A, LEF1, PLA2G4A, IL1RAP, BMP2, PTCH1, WNT2B, ARID1B, NOTCH3, NR4A1, PITX2, RASGRP1, CD19, DDIT3, CDKN1A, SPP1, GLI3, PTTG2, ANGPT1, GADD45B, CDKN2B, IL1R1
Column: Supplementaryfile1.docx-3-Gene

Paper: PMC11821485
